Paper: PMC4417536
Gene lists read by software from the paper's tables and supplementary files (Rummagene). Names were converted to human gene symbols, whatever the organism studied; row order is not kept.

Column: 12943_2015_358_MOESM9_ESM.xls-Sheet1-MiR-802_target_gene
Genes (16): HOXA5, PGM2L1, ZNF521, ITPR3, ST8SIA4, TRIB2, ZFHX4, TCF4, MMD, TMEM92, TSHZ3, SLC4A7, AMPD3, RAI14, CDH11, IGFBP5

Column: 12943_2015_358_MOESM2_ESM.xls-Upregulated-id
Genes (1007): ENO2, SDS, SCD, TREM2, HTRA3, NFAM1, PCDH1, ABRACL, FUT3, ADM, RUNX2, IFITM3, PLCD3, ROR2, RRAS, KIAA1549L, DAPP1, ITGBL1, FIBIN, MYO1E, MXRA5, LAMB3, GLIPR2, LILRB3, FSTL1, AP1S3, TGM2, B4GALT5, KCNK1, EVPL, MNDA, AIF1, COL4A2, PPP1R18, FBN1, TNFAIP2, BICD1, SPARC, STMN1, FNDC1, SIGLEC7, FNDC10, WFDC3, HOXC8, NT5DC2, PLAT, FUT6, GLI2, GPX8, EMILIN1, CPNE5, SPIRE2, PLXDC2, PDE4B, HHIPL1, SPSB1, PIK3R5, DKK3, MBOAT2, SFT2D2, ZNF521, EPS8, HOXB4, ANXA1, MSR1, KLF5, MMP28, ITGB4, PRR11, CALHM5, STK17B, SP6, P4HA3, PILRA, ESM1, ALOX5AP, CAP1, EVI2B, ZEB1, CDA, KCNAB2, RUNX3, PHYHIP, MMP2, ABLIM3, COL8A2, LIME1, TGFBI, SLC4A11, VAV1, HCK, SUGCT, ELK3, FHL2, LEF1, OSCAR, FLT3LG, LTBP1, COL6A3, XDH, F2RL2, ARL11, ARL4C, ANKRD22, PYGL, NFE2L3, MSN, SULF1, SAMD9, XAF1, CYB5R2, IL4R, GRP, TMEM45B, SEC23A, MOCOS, PLAUR, COL12A1, GRIN2D, NEK6, TNFRSF18, PTK6, LGALS9, NOTCH3, PIM1, AMN, SPI1, SPON2, KLK7, EFNB2, SCEL, MCUB, ACTN1, RND3, GGT5, CTSB, C5AR1, HLX, TWIST1, SULT2B1, BATF3, TLR4, COLGALT1, EHBP1L1, SLC2A1, RUNX1, SPAG5, ATOSB, MCEMP1, PYCARD, GNB4, APOBEC3C, FGF1, COL16A1, BRCA2, SEMA7A, FPR1, ADAM12, LPAR5, ADAM28, SGO2, PARP3, GALNT5, ISG20, CDH3, NOD2, PPP1R3G, FCHO1, NECTIN4, PTPRE, SLC4A7, FBLN2, ALPK2, GPR68, SLC20A1, DPY19L1, EMB, FSTL3, SLC2A5, JAM3, TGFB1, BAIAP2, CHST6, GPR35, S100A6, PADI2, HSPG2, KCP, SASH3, GLRX, NKD2, SLC7A7, HLA-F, CCN4, FAS, DNAJB5, APOL1, ARHGAP9, NCAPG2, MN1, IL2RB, TMEM44, GPR87, LRFN4, JPT1, GNA15, BIRC3, COL1A2, PFKFB3, EMP1, SAT1, GAL3ST4, CHST11, TRIM47, ANGPT2, PTPRH, ADORA3, BEAN1, FZD2, LRCH1, NMU, PIF1, TNFAIP6, IL18, COL10A1, FKBP10, LAMA4, VSIG2, S100A10, TNFRSF21, ATP10A, BIRC7, LCP1, TM4SF1, GLI1, TAFA5, SPOCK1, RARG, TMEM200B, S100A14, AHR, CXCR4, SLAMF7, OSBPL10, IKZF3, NCKAP1L, CRABP2, APOBR, FXYD3, SKAP2, LGALS3, ARMH4, FBXO32, DOK6, ITPR3, SLC15A3, CTSK, ACTG2, PLEKHO1, EPS8L1, KLK10, ITGAM, PANX1, LRRC25, FOXL1, KIF26B, LAIR1, TINAGL1, VDR, SLAMF8, STEAP2, DCBLD2, ALS2CL, IGFBP3, BASP1, LIMK1, GBP2, ALDOC, CSF3R, CLIC1, CXCL8, PLEKHG1, NOX4, BANK1, MDK, PLAU, ZNF469, CBR3, RELT, BARX1, MMP14, CLEC7A, SGIP1, TWSG1, COL22A1, GJB2, CALD1, CHSY1, TNFRSF11B, DIO2, RAB32, MYLK, PLSCR1, PPARG, PAPPA, LIPH, SH3PXD2B, WAS, ROBO1, SYTL2, C1QTNF3, COL4A1, HRH1, STRA6, SPOCD1, LILRA6, S100A3, HOXA11, RAB42, LEMD1, FOXP3, MOXD1, HMGB2, TGFB3, MAB21L4, RGS10, PAEP, SLC44A4, LOXL2, FXYD5, CCL22, CLEC11A, RASGRF2, SLC35F2, CHN1, CD86, CYP1B1, ANTXR1, NREP, TIMP1, IRAG1, TNFRSF10A, LCN2, PSMB9, STEAP1, EPSTI1, EFNA5, IL1RN, NPL, PLOD2, OSMR, HOXC4, NAALADL1, MROH6, EVA1B, P3H2, BHLHE40, CEACAM1, RARRES1, KCND2, CKMT1A, IFI27, LAMC2, HOPX, SPRED3, RETN, NRP2, MST1R, CHML, SH3KBP1, FFAR2, ABCG1, AKAP12, NCF2, PLK3, ADAMTS2, ITPRIP, TRIM14, WNT7B, SERTAD4, MYOF, OPN3, BIK, RGS1, S100P, MMP3, ATG9B, GEM, TOP2A, LOX, MMP11, HMOX1, MISP, COL1A1, ALDH1A3, FABP3, TAGLN, SEMA3A, ZNF532, PIM2, IER5L, PADI1, MYD88, OLR1, ST8SIA4, ECT2, TMC8, TREM1, AMPD3, UCN2, HSD17B6, TNFRSF4, ACSL4, HIF1A, IFI16, KRT7, GPRC5A, SP140L, TNFSF13B, NALF1, COL5A1, LGALS1, LMTK3, FOSL2, EVI2A, SLC37A1, PLPP4, KCNMB4, CD58, CYBB, SFXN3, NTM, ASPHD2, PRRX1, ST6GAL2, CD52, SEC14L2, RTP4, CIITA, F3, CXCL14, DPEP2, ITGA11, C5orf46, TPSAB1, CAPG, BIN2, RIN3, SORCS2, SACK1E, MGLL, FGD2, TAGLN2, SLPI, PTGS1, FLNC, MSRB3, TACC3, SLC16A5, SLC2A3, IQGAP3, CD68, SLCO4A1, CTTNBP2NL, CDC42EP2, PTGES, PI15, IL10RA, GCKR, CCL13, PLEKHO2, ITGA4, PRR5L, ETV7, CDR2L, LOXL1, PLK2, IRAK3, CTSC, ITGB1, FHDC1, ECM1, PTPN22, CEMIP, GLDN, ANO1, MYL9, MLLT11, WFDC1, PPEF1, TRIM59, PSMB8, ENDOD1, GLT8D2, COMP, SAMD14, CEP170, PFKP, LGALS3BP, CST1, THBS1, LMO7, BMP1, PMP22, ARRDC2, TSPAN5, MLPH, IFNAR2, PLEKHG2, UBASH3B, ZNF703, FAM20A, WDR86, EMP3, MEIS3, COX6B2, IGSF6, WNT10A, DSE, TNNT1, TNFRSF9, TSKU, CRYBG2, MARCKSL1, GPRIN1, ZC3H12A, S100A16, GPC6, ITGA1, ASAP1, ARID5A, GPSM3, TSPO, ARHGAP23, BCL2A1, NAGS, PIK3R6, ZFHX4, EIF5A2, C1S, MAFF, VSTM4, EFS, SLC6A6, MYO1G, ASPM, DACT3, ADCY7, FGF7, CARD11, CACNA1C, CAPN8, ARHGEF2, PEA15, IRAK2, BGN, MXRA8, PLEK, PRDM1, CD180, INPP4B, SLCO3A1, MICALL2, GSDME, C2, PDE4D, DACT1, TMEM158, CPT1C, HLA-DMB, NCF4, CLEC4A, ADGRB2, LDHA, HLA-DQB2, LST1, COL6A1, HEPH, CLEC5A, VASH2, SH2D2A, GJA1, VNN1, DOCK2, MMD, NLGN2, PDLIM4, ITGA3, CD37, VASP, KRT19, RAI14, C1QTNF6, SPON1, TMC6, TNFAIP3, GPNMB, PITPNM1, LILRB4, RHBDL2, POSTN, FCGR2A, AFAP1L1, CELSR1, ENTPD1, TBC1D2, ADAMTS7, CD38, LAMA3, MARCO, SLC16A3, SCUBE3, ANTXR2, TRIM29, MARVELD1, TMPRSS4, HENMT1, CRIP1, STAB1, B4GALT1, PML, TNFRSF1B, DUOXA2, UNC5B, SIRPB1, MTMR11, FEZ1, PRR15, IL15RA, TMC5, SHCBP1, FLNA, RNF19B, POC1A, COL7A1, PLCB2, NUSAP1, PLEC, HLA-A, TTC9, ADAMTS4, ACSL5, MPZL2, ITGA5, CBL, ANXA2, ADAMTS14, CDCP1, PDLIM3, DPYSL3, RBMS1, BNC2, SEMA3C, FN1, MSC, ANGPTL2, CKLF, PXDN, CDH13, CD209, NLRC5, TRIM16, MMP9, PPP1R14C, C1QA, MMP7, GAS7, ABHD17C, RFTN1, OLFML2B, CLMP, FMNL1, BATF, LY86, TRIB2, ANOS1, LBH, ACTA2, STRIP2, PARVG, CDH11, MSLN, ELOVL5, PCDH7, BID, KIF15, COL5A3, DENND3, ADAMTS5, FCGR3A, C19orf33, AMIGO2, ITGB5, CABP4, ST3GAL4, HLA-DQA1, AP3M2, FLVCR2, KLHL6, IGFL2, HOXB5, DDX60, TUBB3, CST2, IL2RG, ALDH3B1, NAPRT, CLEC4E, CMTM3, CORO1C, IGFBP5, NKX3-2, CAPN5, AHNAK2, CTXN1, EMILIN2, CD55, ADAM22, CILP2, CYP2S1, THEMIS2, NT5E, TCF4, F2R, CTHRC1, IL7R, B4GALNT1, PDGFRB, RSAD2, LAPTM5, IL1RAP, CCL18, CCR7, ETV1, LZTS1, PRRG1, SERPINE1, ADAMTS12, C11orf96, CYTH4, CD74, PKM, EHD3, SDR16C5, HLA-DRA, PRRX2, GMFG, VCAN, LTB, HOXB7, WNT2, KYNU, PRSS22, CPNE7, THY1, E2F3, SH3PXD2A, RCN3, PODNL1, AXL, CLIC3, SELL, STON2, P2RY6, UNC13D, FGF11, TNFSF9, CPXM1, HOXA3, WFDC2, LXN, HAGHL, SLC11A1, PSORS1C1, SAPCD2, SRPX2, ISLR, PRSS23, SEMA6B, ID3, SYNDIG1, LCP2, FERMT3, CD300C, ITGA2, TEDC1, TENM4, SIGLEC15, SPDEF, CARD16, IL2RA, BMP8A, TIGIT, LYPD3, TSHZ3, STING1, TMEM154, ARHGAP27, FMNL3, SULF2, ZSWIM4, COL11A1, ADAM8, HAVCR2, TFAP2A, FYB1, SERPINB9, TPM4, TOR4A, B3GNT3, HCAR3, SCARF2, NID2, MS4A6A, NPTX1, NCEH1, TTYH3, CDKN3, HOXA10, AQP9, RGS16, SERINC2, MAP1A, NQO1, IGFBP4, FOLR2, COL8A1, ACVR1, INPP5D, MXD1, CD53, LRRC32, RNASE2, ASPN, C1QTNF1, ACP5, FGR, IKZF1, EXOC3L4, MET, IFI30, DUOX1, THBS2, SAA2, GREM1, TNC, NR4A3, SLC68A1, APOBEC3D, TIPE2, SAMSN1, IL16, MMP12, KRT17, METRNL, ITGB2, TSPAN18, S100A11, CST4, TSPAN1, CARD19, LRRC8A, STX1A, NRIP3, TMSB10, GPR173, PDPN, TSC22D1, COTL1, CEBPB, ARHGDIB, CENPF, PRKCI, LAYN, ADAMTSL4, FCER1G, PSTPIP1, SFRP2, DOCK11, PMEPA1, CKMT1B, LAT2, PLA2G7, KCNN4, SKIL, CNN1, CNPY4, SIGLEC10, TFPI, KIF21B, COL5A2, CD248, KLK6, PCOLCE, LRP1, SLC17A9, MNMIP1, ADAM9, RAP2B, CPZ, TPM2, LSP1, EGFL6, MEDAG, RCN1, GTSE1, TYROBP, COL3A1, NUAK1, IL11, SIRAL1, GLI3, DOK2, HMCN1, GJB3, DNAH2, PLEKHN1, GCNT3, ACTB, SSC5D, APOC1, IL21R, STAC, CSTB, AEBP1, SRGN, GFPT2, CD300A, GLIPR1, ITGAX, OSBPL3, TACSTD2, SYT8, HK2, ARPC1B, MRC2, CTSS, MFAP5, TMEM92, SBNO2, CAMK2N1, EDNRA, SV2A, JAML, SELPLG, PLEK2, TGFB1I1, EPHA2, INHBA, SLC24A3, SERPINH1, HOXA5, FOXF2, SDC1, LUM, KRT16, LRRC15, CYP27C1, CACNB3, MFGE8, NAB2, HLA-DRB1, PPL, RAB34, STAMBPL1, PRELP, CORO2A, SLA, PDLIM7, MAP7D1, LY75, CD300LF, PHLDA2, HAPLN3, FAP, TYMP, SIGLEC14, TPBG, SLFN5, NNMT, PGM2L1, ETS2, WNT5A, NFATC4, WIPF1, FRMD6, S1PR4, ADAM19, ELF4, SLC45A3, JPH2, PALLD, COL6A2, PLXNC1, EFNA4, TBXAS1, RAB31, TSHZ2, PTK7, RNF24, ADGRF1, HSPA1A, PTAFR, HS3ST1, MAP4K4, AFAP1, PTPN7

Column: 12943_2015_358_MOESM2_ESM.xls-Downregulated-id
Genes (866): IGFN1, PTF1A, ATOH8, CPA4, NUDT9, SLC39A8, ABAT, SND1, ADH1B, APOBEC2, TRIM50, LRRC36, CIBAR1, GPHA2, TYRO3, GJC3, MEP1A, RNF212, MOCS1, TPST2, RBM20, F8, AZGP1, CTRB1, NUPR1, SFXN2, PRODH2, BACE1, CHRM3, PDZK1, FHIT, DCDC2, RFXAP, USHBP1, PLXNA2, SLC35G1, HUNK, AQP8, ALDH6A1, CCDC198, IQGAP2, NOS1, PHYH, ANPEP, SPSB4, ATP4A, PROX1, SLC41A1, KCNJ5, MZT2B, COCH, OS9, ZNF524, HAAO, FAM47E, CERS4, MT1F, FOXA3, CNTD1, EIF2AK3, DLK1, ACVR1C, PPP1R9A, NTRK2, TMEM220, EPHX1, B9D1, AMY2B, GSG1, ZNF395, TMEM125, P2RX1, EPHX2, TMEM131L, PLIN5, MT1M, LDHD, CDNF, BCAT1, KLKB1, DMD, RAP1GAP2, TTYH1, STK33, RPS2, C10orf71, SEL1L, LRIG1, ADARB2, RPS14, DAGLA, MCCC1, ASCL5, MT1H, HDAC11, OLFM1, PLEKHB1, HLF, CPA2, TMED6, NPY, SLC25A34, MARVELD3, RAMP1, TCEA3, FAM90A1, PGAP6, GTF3A, FAM174B, RPL36, PRDX4, MYEF2, MYO5C, GHRL, KSR1, DPT, RARRES2, ALDH1L2, C6, PON3, GADD45G, VIP, AGA, SLC39A5, EPCIP, ACAT1, ALKAL2, PKNOX2, CYP2E1, F11, PACSIN2, ALDH1L1, ACTR3C, HHEX, BCAT2, FGFR3, FGFR4, RAB26, TMEM97, C2orf72, PIWIL2, DDC, MLXIPL, PNLIPRP2, NUCB2, NOMO1, INS, HS6ST3, ACRBP, KCNQ1, CCDC110, HOOK1, ASPNAT, LENG9, UGT2B15, HMGCS2, SLC38A5, MTERF2, UGT2A3, CXCL12, TMOD1, MPP7, RRBP1, SYBU, GOLGA8B, RPL3, TMED3, SULT1A2, CHAD, LY6G5C, AUH, YIPF2, SSC4D, PRPH, EGF, STC2, LONRF2, ABHD14A, ALG5, CELF4, LMF2, KLF11, SERPINI1, HES6, BTNL9, DHRS4, ACADS, RPS6, CCDC69, TMEM266, MYH7, SPTB, SARDH, PSMD6, CCDC183, AMHR2, PI16, PRSS16, SEMA6D, NMUR1, PGBD5, SCGN, RPL6, ARSL, RPS9, NGB, CIMAP3, TMEM163, SCGB1D2, BCDIN3D, SERPINA4, SRPRB, SLC4A4, ALB, FLT3, CRH, PAIP2B, PEG10, SLC38A3, MCEE, MCOLN3, NR5A2, SERPINA6, PARM1, SPAG4, ATP13A2, PLCE1, P4HB, RPL11, PM20D1, PACRG, TMEM52, PNPLA4, SPX, PNLIPRP1, ZMYND12, IMPA2, TMT1A, HSPB9, ACOX2, DNASE1, SDK1, ERO1B, CLCNKA, GNMT, COMTD1, IFRD1, PSAT1, AOX1, PDIA2, GSTA4, KCNN2, ADAMTSL3, CYP39A1, GGT6, BEGAIN, SGSM1, FAM107A, ADAM32, CLDND2, SHISAL2B, VWA5B2, MATN4, UBA52, SLC2A11, RAB3IP, ELAPOR1, RPL12, SERP1, P4HA2, KANK4, C7, IRAG2, SYT6, IAPP, DIRAS3, NRTN, IL22RA1, CYB561, CCT6B, SCTR, CPA1, PAH, BTD, SLC16A11, DACT2, CYS1, LRP4, FN3K, RHBG, PEX5L, SYNGR1, DYM, PHGDH, NR0B2, SPCS1, TSPAN7, BEX1, MTARC2, EPO, RAB39B, ABCA3, FLRT2, MT1E, SERPINI2, NUDT11, PEBP4, GABRB3, ETV2, EMID1, TSPAN33, SLC5A9, LCMT1, SLAIN1, MAT2A, CTRB2, MAT1A, DRC3, KCNJ11, CYB5A, SLC6A16, HNF1A, CLPSL1, KCNJ16, MMP24, RPL29, CES3, TCEAL2, NRCAM, SOD3, FAM13A, SLC27A5, MYRIP, CTTNBP2, HERPUD1, RPL5, RET, ANGPTL1, EEF1G, MUC15, RAB3D, SMDT1, NOSTRIN, SORBS2, FGGY, CLDN3, ADPRHL1, ZG16, CLPSL2, SLC16A12, ALDH5A1, VTN, VTCN1, ABCA5, NRG4, FGFR1, SLC25A22, CSDC2, RPL35, HOGA1, KRTCAP2, PHLPP1, ACSS1, NIBAN1, FRAS1, SEC61B, GAMT, RORC, CELA3B, ABCC6, VEPH1, SKIDA1, GKAP1, NUAK2, ENTPD3, CHN2, SLC43A1, ZNF503, TPRN, KCNJ8, CFAP65, AKR7A3, FGF12, NEURL3, FXYD1, AMT, SMPDL3B, INPP5J, LEFTY1, VPS51, PDCD4, MAFA, EEF2, LZTS3, SCGB2B2, KCTD16, HDLBP, METRN, AKAP19, SFTPD, BNIP3, GIPC2, TEX11, ECE2, CPB1, REG3G, PPP1R36, BTG2, CRAT, KHK, NUPR2, RAB11FIP4, GPC3, CCKBR, BEX5, CADPS, TREH, SVOP, PBX1, COQ8A, CFAP70, FAM3B, SHC2, CDX2, TMPRSS9, NPHS1, FOXP2, ASB9, PPP1R3C, CBFA2T3, GFI1, A1CF, SERPINA5, CDIP1, FAIM, DPEP1, GRB14, EPHA8, ANXA9, ITIH4, LHB, IGFBP2, SIDT2, INSIG1, VIL1, FAM117A, GMNN, ADCY5, CD24, NMNAT3, CFAP91, CGNL1, EIF3L, ZNF595, FBP2, UGT2B7, EPN3, RPL22, FBXW12, BCL11A, MT1X, SETBP1, PPP1R1B, TTN, CLU, RBBP8NL, MFSD6L, CHST9, SNTA1, CNKSR2, KLK1, GATA4, ZNF385C, SPMIP6, RDH12, PLIN4, HPD, REG1B, DPM3, TMEM25, AMY2A, LNX1, PDK4, SORCS1, PDX1, EIF4EBP1, FTCD, DPP10, CA4, FGFR2, TPD52L1, CNKSR3, BANF2, PLA2G12A, RPS5, APOM, STOX2, ORMDL3, CFAP276, GJB1, SERPINF2, ANGEL1, ARHGAP24, FGL1, LGALS2, HPN, STXBP6, CYP4V2, EEF1A1, MAN1A2, VAV3, PRPH2, SLC39A14, FAM171A1, KLF15, CHRNB1, LIFR, ACACB, PLEKHH1, PEX7, FUNDC2, ZNF33B, LTF, C19orf73, PRKAR2B, ZBTB16, AKAP7, ECI2, NSUN7, PNLIP, TIFA, RPL3L, GFRA3, KIF12, DPP6, CHID1, PARD6A, ALDH1A1, FMO5, ADORA1, RPL9, NMRK1, ENTREP1, TMED10, GP2, TMEM221, COX6A2, ADHFE1, KIAA1549, MAST3, RGN, NPTX2, CEACAM16, GATM, PBLD, TPT1, PCMTD1, CIRBP, FKBP11, CLCNKB, SLC8A2, KLB, TCIRG1, KLHDC9, CTRC, KLHDC7A, PLA2G1B, RNASE1, TLCD4, SH3YL1, TENT5C, NEXMIF, ACY3, SIGLEC11, GPT2, FBXO2, CXXC4, CADM4, RAP1GAP, PIGP, RASL10B, TMEM198, SYCN, RIC3, SGK2, CTNND2, KIRREL2, IDNK, SV2B, SCAMP5, RPL4, GRAMD1C, PXMP2, LDHB, DDT, TBC1D30, PLCXD3, MAP6D1, SLC1A2, RPL7A, MTUS2, REG3A, SLC37A4, SRM, WNK2, MYCL, MLYCD, DTNA, TMPRSS2, SPINK1, MYZAP, FAM184A, STARD10, ZDBF2, CLDN10, GNG7, RPL32, SYCP2, ITPRID2, HEXD, MAP2K6, TMED4, ACADL, MKNK1, LMO3, ZNF704, FAM222A, GRPR, REEP1, TEF, MRO, SLC1A4, JADE1, FAM162A, AMBP, RPL34, LARP1B, OGDHL, FZD3, C2CD4B, SSR4, LRRC2, PEBP1, PTPRN2, DIRAS1, DNMT3B, FREM1, IFT20, HOMER2, ZC2HC1C, TRIM45, FAM149A, DGCR6, SNTG2, BRSK2, GPR155, MRM3, RPL26, MSRB1, SLC25A42, CLPS, PRLR, RPS12, RBPJL, MT1G, FOXA2, IZUMO4, RYR2, DHRS12, NPM2, PFKFB4, EEF1B2, HSD17B8, C6orf52, ERP27, SERAC1, ENPP1, FABP4, CDH23, RPS4X, GCAT, PLAAT5, SFRP5, NRG2, UBE4B, ENTREP2, SCD5, EPB41L4B, RAB3C, SEMA6A, ASTN2, SLC3A1, PABPC4, REG1A, CEP164, GRK4, PRSS1, MAGIX, PLPP5, ELAC1, PKHD1, RPL13, PIGQ, SYTL1, AQP1, LRRC26, CACHD1, RPL35A, KIF26A, CCDC141, CELA3A, RPL18, DAPL1, KIF1A, ARHGDIG, SLC22A23, BSPRY, ANKRD53, PNPLA7, XBP1, CCNG1, TM7SF2, RGS11, HABP2, SACK1F, GUCA1C, CBS, ONECUT1, PHYHD1, ZNF181, RNF186, CELF5, PSEN2, CNTFR, ATP2A3, COA3, KDM8, APPL1, ST8SIA3, KCNK3, MAPK8IP1, GRB10, HSD17B3, DIPK1B, ALG14, SLC27A2, NPY1R, GLS2, CYB5D1, ADAMTS17, RBP1, USP2, MESP1, CELA2B, PRADC1, HID1, GDF10, NOP53, CEL, ZNF429, MACROD1, G6PC2, REEP6, GDPD5, ENKD1, RPH3AL, CMTM8, SRPRA, CHDH, INHA, TRPV6, GRIK5, PELI2, CAMK2N2, GSTA1, HGD, GSTA2, PCYT1B, BEND5, CTRL, DNAJC4, ADCY1, PRDM16, RIMS1, ESRRG, PWWP3B, MAOA, EDF1, NOSIP, ARFGEF3, QPRT, LARGE2, CDH22, CFTR, ERICH5, LDLRAP1, SEC11C, MYOM1, IGSF1, SMIM1, APLP1, FUT1, ANKEF1, PRSS3, MNX1, KCNK10, RPL13A, C5, ANO5, LYRM9, ST6GALNAC4, GALNT17, AJAP1, C1orf115, ADM2, TMEM256, PRKCQ, FBXO25, SLC30A2, PHYHIPL, TRHDE, ACSM3, SERPINA3, SLC16A10, SAT2, SLC7A2, SLC17A4, COBLL1, MYLK2, PLCB1, CEBPA, MAP7, NWD1, RETREG1, ERP29, CASKIN1, PDE8B, BICDL2, FITM1, ADSS1, ATAD3C, NEURL1, VIPR2, SNTB1, HDDC3, PDK2, CIROZ, APOH, GPT, SPACA3, PPP1R1A, GAS2, SYT9, SLC25A15, FSCN2, GGACT, ECHDC3, CRACR2B, TUBB4A, SOWAHA, CELA2A, SLC25A45, CYP46A1, GC, SHANK2, PAK3
